Paper: PMC11387197
Gene lists read by software from the paper's tables and supplementary files (Rummagene). Names were converted to human gene symbols, whatever the organism studied; row order is not kept.

Column: 41588_2024_1785_MOESM4_ESM.xlsx-Supp_Table_5-Supplementary_Table_5_Candidate_cancer_driver_genes_identified_in_this_study; 41588_2024_1785_MOESM4_ESM.xlsx-Supp_Table_7-Supplementary_Table_7_Oncogenic_clonal_and_subclonal_candidate_driver_gene_mutation_counts_across_tumour_cohorts
Genes (329): PIK3R1, AKT1, ZFP36L2, PCDH15, SEC22B, AMER1, KAT6A, DCTN1, MAP3K13, SMG1, CLEC18B, PPM1D, PRRT4, RAP1GDS1, SACS, LATS2, KATNIP, EZR, MED12, AGAP6, PTPN13, BRAF, CDH1, BCOR, PBRM1, NCAM2, MUC20, RNF213, LRRC28, KDM5C, MAPK1, ERBB2, CTNND1, SMAD3, MTOR, FOLH1, TLE1, CTNND2, SPTAN1, KMT2D, SPEN, MAP2K4, RBM39, SORD, RB1, PXDNL, TBX3, SLC35G5, NBEA, NCOR2, ZMYM3, QTMAN, PPP2R1A, SMARCA4, ZFHX4, COL3A1, NF1, SMO, FOXP1, MAP2K1, TCF12, LARP4B, COL2A1, ERCC2, ING1, PTPRK, RHOB, FUBP1, ABL1, LRRC4C, ARID1B, DHRS4L2, TRAF7, FAT3, CMTR2, DUSP16, NCAPG2, CUX1, CDH11, MN1, CASP8, ASXL1, AHR, TP53, KDM6A, NF2, ANKRD36C, THAP12, SEC16A, CBFB, UQCR10, DDX60L, MEN1, ARNT, HIP1, RNF43, KCNA5, STAG2, SETD2, DICER1, STAT3, AJUBA, MUC16, IDH1, GAS7, SOS1, ZFP36L1, CDK12, SF3B1, DDR2, FAT1, DYRK1A, BCL9L, SPOP, SRC, BAP1, EPHA2, LZTR1, ERF, ELOC, VAV1, CHD4, ELF3, CXCR4, VHL, FGFR2, FOXA1, SETD1B, INPPL1, SOX9, SMARCB1, AFAP1L2, ZFHX3, ZNF750, COL1A1, PIK3R2, BRCA2, ATR, KIT, FASN, GATA3, JUN, GNAS, SYNE1, IL6ST, TET2, PNRC2, ARID2, GLI1, NOTCH2, ROCK1, PRAMEF15, SOX17, FGFR3, ITK, ZBTB7A, ZNF292, ZNF521, FAT4, SMAD4, N4BP2, RGPD3, AKAP9, TERT, ACVR1, PTPRD, ZNRF3, ZFX, PSIP1, PDGFRA, CHD1, NRAS, EZH2, MYH9, WNK2, SMAD2, PRPF8, TFDP1, XPO1, ANK1, GRM3, NFE2L2, MGAM, GPS2, PIK3CB, TGIF1, EGFR, ARID5B, SPHKAP, PCDHB2, ZNF98, OLIG2, APC, TRRAP, CDH17, KEAP1, SKI, TCF7L2, RXRA, AR, KMT2C, USP17L22, GPHN, MED23, PDGFRB, TRIM51, NSD1, CREBBP, EPHA3, ATM, STEAP1, FCGR3A, LRP1B, PCBP1, TSC1, CDKN1B, CDH8, RUNX1, EP300, ZSCAN5A, RET, CDKN1A, BCORL1, EIF1AX, CSMD3, KIAA1549, UBR5, CDKN2C, RRAS2, FOXO3, PCSK7, ARID1A, CTNNB1, LILRB3, HOXD11, CIC, PICALM, KMT2B, RHOA, KDR, RANBP2, SALL4, CDH10, MAX, STK11, ROBO2, IL7R, MROH2B, PTEN, RPL22, ERBB3, ZBTB7B, KRAS, KMT2A, TRIP11, MET, NOTCH1, PKHD1L1, CYSLTR2, UTY, BRD4, CDKN2A, TNRC6B, SIN3A, RBM10, GNA13, HRAS, BCL7A, PTPN11, NIPBL, ATRX, ACVR2A, RARG, TUBA3E, NCOR1, SNRPD3, SPTA1, ETV4, PDE4DIP, CYP27B1, RAC1, ZFPM1, MUC4, CUL3, VMAC, TGFBR2, PIK3CA, ZBTB20, PTPRB, MGA, PSPC1, RASA1, PDGFB, FBXW7, HLA-B, IDH2, ARHGAP35, ALK, CTCF, LRRC37B, BRCA1, BIRC6, THSD7B, CASZ1, ZDHHC11, TPTE, LATS1, CCND1, MYO5A, PPARG, TCEA1, BCL9, RUNX1T1, NKX2-1, PTPRZ1, POLQ, DDX3X, SACK1B, LPP, CRNKL1, POT1, HLA-A, CACNA1D, MAP3K1, CNTNAP2, PREX2, MAP3K21, KLF4, ESR1

Column: 41588_2024_1785_MOESM4_ESM.xlsx-Supp_Table_6-Supplementary_Table_6_Summary_of_protein_domain_mutation_enrichment
Genes (92): KIT, SORD, PIK3R1, CSMD3, CREBBP, FGFR2, CTCF, AKT1, BRAF, ACVR1, SOS1, BCL9L, RUNX1, MAX, CIC, PIK3CA, SMARCA4, ARID1A, SYNE1, FAT4, TGIF1, PCSK7, LRP1B, USP17L22, ERBB3, MET, PIK3R2, ZFP36L2, ERBB2, FOLH1, RANBP2, DICER1, SPTA1, PCBP1, ATRX, MAP3K1, MTOR, PBRM1, ZSCAN5A, INPPL1, HLA-B, ZFX, GNAS, TBX3, TRIM51, EGFR, SPOP, RRAS2, KRAS, VHL, BCL9, NRAS, AMER1, STK11, MGA, EP300, QTMAN, PRPF8, PCDHB2, FAT3, ZNF98, GPHN, SMAD3, THAP12, FBXW7, RBM39, NSD1, TP53, PPP2R1A, APC, NKX2-1, IDH2, SETD2, SMAD4, SMO, LRRC37B, NBEA, KLF4, CHD4, SOX17, RAC1, PDGFRA, FOXA1, SEC22B, MAP2K4, IDH1, FOXO3, PTEN, KDR, FGFR3, MUC16, CNTNAP2

Column: 41588_2024_1785_MOESM4_ESM.xlsx-Supp_Table_10-Unnamed_1
Genes (43): RAD51B, CDKN2A, MTOR, BRAF, ATM, KIT, HRAS, BRIP1, PTEN, KRAS, CDK12, MAP2K1, ERBB2, FGFR1, PIK3CA, ERCC2, SMARCB1, TSC2, RAD54L, EGFR, NF1, ESR1, FANCL, AKT1, FGFR2, KDM6A, RAD51C, MET, ARAF, CHEK2, BRCA2, TSC1, BARD1, STK11, PALB2, RAD51D, IDH1, CHEK1, ARID1A, NRAS, BRCA1, FGFR3, ALK

Column: 41588_2024_1785_MOESM4_ESM.xlsx-Supp_Table_11-Supplementary_Table_11_Cancer_driver_genes_predicted_to_be_essential_by_shinyDepMap_with_druggability_status_from_canSAR
Genes (96): FUBP1, DDX3X, FASN, ZFP36L2, KMT2B, BRD4, KAT6A, PPM1D, PRPF8, KMT2A, RBM10, SMARCB1, TPTE, UBR5, MED12, CTNND1, CDH1, HIP1, PDE4DIP, MYH9, PPP2R1A, NCOR2, DICER1, KDM5C, FOXA1, MUC20, MAX, ZFP36L1, TCF12, ZBTB7A, NCAPG2, AMER1, SOS1, SPTAN1, GRM3, RANBP2, ZBTB7B, STAT3, CUL3, CHD4, CASZ1, TGIF1, ZFPM1, ZNF521, RAC1, JUN, HOXD11, PBRM1, SMG1, KLF4, MEN1, SETD2, POLQ, ARNT, NCOR1, CTCF, TRRAP, PCBP1, PSPC1, PNRC2, CRNKL1, KMT2C, BIRC6, MED23, POT1, TFDP1, PTPN11, SOX9, RBM39, NBEA, NIPBL, CHD1, NSD1, GLI1, MGA, THAP12, RHOA, SIN3A, ZDHHC11, SNRPD3, BCL9L, DYRK1A, ELF3, BCOR, UQCR10, RRAS2, CBFB, PICALM, ELOC, AHR, DCTN1, CYP27B1, SETD1B, PSIP1, EP300, STAG2

Column: 41588_2024_1785_MOESM4_ESM.xlsx-Supp_Table_12-Supplementary_Table_12_Cancer_driver_genes_network_generated_by_canSAR
Genes (473): ABL1, SERPINE1, STK11, ATRX, RB1, TBXA2R, VAV1, HTR6, APP, HDAC2, PRNP, INPPL1, PIK3CA, RHOA, ITGB3, GRM3, ZFP36L1, EZH2, CHEK1, WEE1, PTPRZ1, MCRS1, LYN, NCAM2, SIRT5, SRPK2, RPL27, CASZ1, FOXP1, BCL9, SKI, H3C3, ATP1A3, IDH1, NBEA, VEGFA, THRB, DNMT3A, IKBKB, ELF3, EZR, TCEA1, PTGER4, ITK, CDK2, CASP3, ZBTB16, ALK, BTK, ARID2, RPS6KA1, RBX1, CDK4, TUBA1B, LRRC28, BRCA2, DVL2, SMARCA4, KIT, HDAC1, ZNRF3, ADRB3, ATXN1, KDR, POU2F1, RANBP10, FGFR4, NFE2L2, H3C2, TEK, PRKCA, PLG, KDM5C, RET, VMAC, TOP2A, TGFB1, CDX2, PRKCE, SALL4, ABCB1, UQCRFS1, IGF1R, MGAM, HNF4A, ARNT, HDAC4, EP300, MAGEA11, TP53, RAP1GDS1, GLP1R, XPO1, RUNX1T1, PRKD1, GNA13, BCL2, FNTA, RAC1, CD19, SLC35G5, SOX17, IL6ST, TNF, PARP2, HIP1, SMAD2, GAS7, GFI1, TLE1, GNRHR, MET, NKX2-1, PRKCD, PIN1, ARID5B, CA12, CYP19A1, PIK3CB, CSNK1E, POLQ, BMPR2, FRK, PAK4, HDAC9, TYMS, H3C13, NCF1, CDH1, FYN, COL3A1, ACLY, PTPRK, HSP90AA1, RPL14, PARP1, CIC, UTY, ERBB3, ERCC2, KEAP1, HRAS, PPP1CA, CDK3, CSF1R, CDKN1B, KDM6A, PGR, IL7R, PLAUR, JUN, PPM1D, PPP2R1A, TGFBR2, CBFB, HDAC3, RUNX1, DHFR, ING1, FOXO3, SIN3A, PICK1, UBC, CUL3, RPL13, ABCA1, FAT3, GRIN1, SLC6A2, INSR, MAP2K4, ROCK1, SORD, KMT2D, CASP8, SYNE1, H3C12, PPARG, ERBB2, BRD4, PIK3R2, MAPK3, AKT1, AR, TCF7L2, RARB, WNK2, NR1H2, PDPK1, CDC7, EPHA2, ALOX5, RPL7, IFNAR1, CTNND1, RPS3, MAP2K1, CDK1, CUX1, AXL, H3C8, PTPRD, TGIF1, KASH5, DRD1, PPARA, RPS9, CYP11A1, ACVR1B, GATA3, FNTB, LILRB3, IL1R1, ZBTB7A, JAK2, RBM39, VDR, KRAS, H3C4, SEC16A, PCSK7, FGFR3, AGTR1, MAPK1, N4BP2, RELA, H3C10, SYK, LCK, FLT1, ACVR1, SMAD3, CDKN2C, DYRK1A, PTK6, HCK, DDX39A, TBX3, MYH9, NTRK1, CSNK1A1, TUBA1A, CLK1, STAG2, PTGIR, CFTR, TMEM14B, MAP3K11, VHL, GCGR, DDB1, CTCF, COPS6, NOTCH1, SPHKAP, GLI1, MAPK11, MAP3K1, JAK1, BCL7A, HIPK2, TRAF7, SF3B1, ASXL1, MT-ND4, PRKCB, HLA-B, RPLP0, AMER1, TSC1, DNMT1, ADORA1, JAK3, SRC, EPOR, PTPN11, GPS2, BRAF, FBXW7, TFDP1, PRKDC, NRAS, TSHR, PTEN, GORASP2, PRKCZ, ESR1, PARP3, CD274, RXRA, AKT2, PIK3R1, RXRG, FCGR3A, DCTN1, MTNR1A, PABPC1, NUMA1, EPHA1, RRM1, NF1, KMT2A, TGFBR1, EGFR, H3C7, RXRB, IL6R, PAK1, CDKN1A, TP63, FGFR2, FOXA1, LRP1B, RASA1, PRKCI, ZBTB7B, H3C6, IL5, PLK1, ZDHHC11, KLF4, PDE4D, H3C15, MMP1, PPIA, MYC, ELOC, RPS6KB1, RPS26, CSNK2A1, IFNG, CSF2RB, PBRM1, CALM1, DHRS4L2, NEDD4, RPS27, H3C11, PDE6D, RPL22, RARA, TRIP11, FGFR1, TOP2B, ETV4, NCOR1, MAP2K2, PCOLCE, UBE2K, PIK3CD, ESR2, FUBP1, RANBP2, KMT2C, SMAD4, DDR1, SMARCB1, PRKCQ, AHR, RARG, PDGFRB, UBR5, CDK5, SMG1, NR3C1, SREBF2, STAT3, FASN, GNAS, UMPS, BCOR, ACVR2A, EEF2, WDR5, CBX3, PSIP1, SIRT3, CDK6, EPHA3, F2R, TUBB4B, DLG1, TTR, CMTM5, ADRB2, MEN1, NTAQ1, THRA, RPS27A, H3C14, KAT6A, THAP12, GRIN2D, HLA-A, UBE2N, CREBBP, PDGFRA, PTPRB, HSPB1, ATM, SMAD1, DDX3X, NCAPG2, SOS1, HDAC8, GRIN2B, RRAS2, ARHGAP35, CYP17A1, SMN2, MME, FAT4, BCR, CTR9, AVPR2, MTOR, CDK7, DUSP16, TERT, CDKN2A, TOP1, OXTR, ARID1A, SNRPD3, APC, CCND1, CTNNB1, MTNR1B, POLD1, EPHB2, BRCA1, BCORL1, H3C1, TYK2, PTGER2, SEC22B, SOX9, LATS1, MAP3K21, IL6, FLT3, NCOR2, PEX5, RAF1, NF2, PPARD, HSPA8, PRKCG, MAX, SMN1, SPOP, ATR, HDAC7, RACK1, MC4R, CTLA4, YES1, CDC5L, RPS7, GHR, GSK3B, MAPK14, PTPN13, ADORA2A, CDK9, CHD1, PIK3CG, PRKCH, PSMA3, RBM10, TUBB, ERBB4, ADRB1

Column: 41588_2024_1785_MOESM4_ESM.xlsx-Supp_Table_12-Unnamed_2
Genes (544): PIK3CA, AHR, MAP2K1, RUNX1T1, ARID1B, BAP1, RARA, PDGFRA, CDH10, ING1, DNMT3A, NIPBL, VAV1, RARB, SRPK2, RPS26, RPS9, AKT2, ZNF750, MET, CYP27B1, ZMYM3, INPPL1, RBM39, SMARCA4, CDK12, WNK1, PIN1, MYO5A, CYP19A1, KMT2B, H3C4, CDC5L, TUBA1C, VEGFA, CACNA1D, BMPR2, MTOR, TNKS2, WEE1, ACVR1, NR3C1, ERBB3, H3C13, TTR, SIN3A, ROBO2, ELF3, NTRK2, TRAF7, DTNBP1, ACTN2, RAP1GDS1, RPS15A, TGFBR1, CDKN1A, CCND1, APP, TSHR, PRKCD, PRKCH, HTR6, HBA1, PIK3CG, MED12, DNMT1, APC, DDB1, POU2F1, PIK3R2, HOXD11, RRM2B, BIRC6, ERBB4, MME, PICK1, AKAP9, TUBA4A, RPLP0, FGFR1, LATS2, HDAC4, ACVR1B, ATXN1, HDAC9, KEAP1, KMT2A, NTRK1, PPP2R3B, RRAS2, SKI, PTEN, THRA, IL6, FGFR2, TOP2A, TET2, PPARD, PARP1, NCF1, PSMD1, DDX39A, DUSP16, PLK1, H3C8, CHEK1, MAP3K13, DDX3X, H3C10, UBE2N, ALOX5, PCBP1, PDGFB, H3C3, ESR1, AGTR1, CMTM5, APPBP2, SIRT3, HRAS, MUC4, PRKCI, H3C7, CIC, FOXO3, TOP1, NUMA1, RUNX1, RACK1, HCK, CBX3, SSTR2, FBXW7, CTNNB1, CDK2, IL5, KCNA5, MYH9, MGA, CSF2RB, RPL27, JUN, NFE2L2, NCOR2, BTK, SETD2, CXCR4, PTGIR, PSIP1, CSF1R, ARNT, LARP4B, GNA13, PCOLCE, IL2RG, BCL9L, TGFBR2, RB1, CYSLTR2, MAPK3, SMAD1, LRRC4C, SEC23A, SACK1B, RAF1, RPL31, CALM1, ABCB1, SERPINE1, TUBB4B, ELOC, ZHX1, H3C15, TSC1, BRCA1, TYMS, KRAS, NOTCH1, EZR, NF1, RELA, CUX1, EPHA2, MAP3K11, MAP3K1, RPS27A, PAK1, TCF12, BCL2L13, RPS6KA1, SLTM, SMARCB1, RPL9, ADRB1, CPT1B, SMAD3, SMAD4, ZFPM1, LYN, FNTA, FLT3, NSD1, LZTR1, ERBB2, PSPC1, FOLH1, SERPINC1, CNTNAP2, NTAQ1, QTMAN, TUBB, CDH8, TOP2B, CDH11, KAT6A, UBR5, IDH1, KDM6A, HDAC1, ZSCAN5A, CDK6, PRKCE, FOXA1, ANK1, PRKCZ, TUBA3E, RNF43, TGIF1, HDAC3, GNAS, DICER1, RGPD3, NF2, MUC16, IGF1R, INSR, HLA-A, UBE2K, CDKN1B, GLP1R, NBEA, PDGFRB, SRC, SPTAN1, PRPF8, MTNR1B, TNNC1, IL7R, IFNAR1, PPP2R1A, POT1, RHOA, GRIN1, TOLLIP, RBX1, TBXAS1, HDAC5, TBXA2R, RPS7, SPOP, RPS10, RARG, CDH17, KMT2C, LPP, TNF, ABCA1, MN1, STAG2, PIK3CD, JAK3, FAT4, ADRB2, PTPN13, BRAF, IL6ST, CA12, CASP8, IL2, IL1R1, KASH5, DDR2, CDKN2C, TPTE, EGFR, RAC1, THSD7B, OXTR, CLK1, MAPK14, DCTN1, AKT1, TRRAP, PNRC2, EPOR, DHFR, TP53, CDK9, PRKD1, PICALM, EIF1AX, CTCF, SOS1, WDR5, ZNF521, EPHA3, SOX9, TP63, CTNND2, H3C6, HSP90AA1, CDX2, PBRM1, EPAS1, CYP17A1, EPCAM, UBC, SEC16A, PIK3CB, COL1A1, SCNM1, FNTB, CDKN2A, GPS2, EPHA1, H3C11, DRD1, PTPN11, RPS27, HIP1, RASA1, PRKCQ, NEDD4, STK11, ERF, LATS1, TCF7L2, NR1H4, VDR, VHL, GPHN, BCL2, ERCC2, ADRB3, GLI1, KDR, PDE4DIP, ITGB3, SACS, BCL9, ANTXR1, RPL38, ESR2, NCOR1, ROCK1, MAPK1, HDAC7, GHR, ATM, PSMA3, POLD1, ADORA1, PHLDA3, RHOB, TGFB1, MMP7, BLK, GFI1, RNF2, DHRS4, NRAS, FLT1, TERT, MYC, RPL13, FYN, NR1H2, SPHK1, AFAP1L2, PLAUR, SREBF2, FOXP1, TRAF6, MED23, PARP2, ABCG2, RNF213, FGFR3, NKX2-1, ASXL1, NOTCH2, UQCR10, POLA1, KMT2D, CUL3, HDAC8, GSK3B, CHD4, TFDP1, H3C2, TUBA1A, ZFHX4, SMN2, EEF2, ARHGAP35, FRK, MAGI1, HSPB1, IL13, IDH2, CD274, SMAD2, SMN1, BCOR, FZR1, RPS6KB1, ZBTB20, AXL, ZFP36L1, TLE1, ALK, HDAC2, TRIM51, IKBKB, GCGR, LCK, ODC1, ALOX12, DVL2, ATR, MAPK11, CYP3A4, CDK1, MMP1, HDAC6, MAX, EP300, KIAA1549, AR, TUBA1B, CDK3, AVPR2, JAK1, PRNP, CFTR, IFNG, MAP2K4, HBA2, TNRC6B, PPARG, RPL7, ARID2, RAD51, CREBBP, ACLY, RRM2, H3C12, RXRA, GRIN2B, PRKCB, ZFHX3, PTPRZ1, GNRHR, GATA3, ARID1A, RET, ZBTB16, TRIP11, EPHA4, MCRS1, CDH1, DLG1, PTGS2, CSNK2A1, ITK, CTNND1, RRM1, PRKCA, SPEN, PGR, PPARA, KIT, PREX2, RPS6, PDE4D, RANBP2, CASP3, LRP1B, PIK3R1, JAK2, PTK6, SETD1B, RPS20, RPS3, CYP11A1, AJUBA, PPM1D, HSPA8, DYRK1A, STAT3, HLA-B, FAT1, XPO1, SF3B1, SYK, PEX5, CDK7, N4BP2, EZH2, SIRT5, OLIG2, TEK, FZD2, MUC20, RXRG, CSNK1E, FGR, RANBP10, SMG1, CREB3L1, ABL1, THRB, COL2A1, BRCA2, HNF4A, ZFP36L2, SPTA1, CTR9, FUBP1, RBM10, CDK5, SLC6A2, HIPK2, GORASP2, COPS6, FCGR3A, CDK4, TMEM14B, H3C1, PRKDC, CRNKL1, BCR, H3C14, KLF4
